Paper: PMC6488098
Source: Rummagene, which extracts columns of genes from supplementary tables. Genes are given as human symbols even where the study used another organism, and not in the table's order.

Column: pcbi.1006888.s010.docx-0-Gene1
Caption: Top 20 SSL predictions featuring common tumour suppressor genes.(DOCX)  Click here for additional data file
Genes (16): ARRB2 FBXW7 BRAF ORC1 VHL BUB1B PIN1 MAP3K1 SREBF1 UBE2D3 APC RBX1 CDKN1B GSK3B PTEN SKP2

Column: pcbi.1006888.s010.docx-0-Gene2
Caption: Top 20 SSL predictions featuring common tumour suppressor genes.(DOCX)  Click here for additional data file
Genes (7): NOTCH1 PTEN CTNND1 CHEK2 VHL SFN AURKB

Column: pcbi.1006888.s011.docx-0-Target
Caption: protein which has published inhibitors. These included; PARP1, ERBB2, RAF1, POLA1, JAK2, ABL1, GSK3B (**S5 Table**)  Genes SSL with BAF180.We chose a group of genes with selective inhibitors that were predicted to share a synthetic lethal interaction with BAF180 (PBRM1) for validation. We performed clonogenic survival assays for each inhibitor using U2OS cell lines (shControl + mCherry/NLS and shBAF180 + GFP/NLS).(DOCX)  Click here for additional data file
Genes (6): JAK2 POLA1 PARP1 ABL1 GSK3B RAF1
